Gene lists read by software from the paper's tables and supplementary files (Rummagene). Names were converted to human gene symbols, whatever the organism studied; row order is not kept.

Genes (129): ATP12A ATP4A ATP4B ATP5F1A ATP5F1B ATP5F1C ATP5F1D ATP5F1E ATP5MC1 ATP5MC2 ATP5MC3 ATP5ME ATP5MF ATP5MG ATP5PB ATP5PD ATP5PF ATP5PO ATP6AP1 ATP6V0A1 ATP6V0A2 ATP6V0A4 ATP6V0B ATP6V0C ATP6V0D1 ATP6V0D2 ATP6V0E1 ATP6V0E2 ATP6V1A ATP6V1B1 ATP6V1B2 ATP6V1C1 ATP6V1C2 ATP6V1D ATP6V1E1 ATP6V1E2 ATP6V1F ATP6V1G1 ATP6V1G2 ATP6V1G3 ATP6V1H COX10 COX11 COX15 COX17 COX4I1 COX4I2 COX5A COX5B COX6A1 COX6A2 COX6B1 COX6B2 COX6C COX7A1 COX7A2 COX7A2L COX7B COX7B2 COX7C COX8A COX8C COXFA4 COXFA4L2 CYC1 LHPP MT-ATP6 MT-ATP8 MT-CO1 MT-CO2 MT-CO3 MT-CYB MT-ND1 MT-ND2 MT-ND3 MT-ND4 MT-ND4L MT-ND5 MT-ND6 NDUFA1 NDUFA10 NDUFA11 NDUFA2 NDUFA3 NDUFA5 NDUFA6 NDUFA7 NDUFA8 NDUFA9 NDUFAB1 NDUFB1 NDUFB10 NDUFB2 NDUFB3 NDUFB4 NDUFB5 NDUFB6 NDUFB7 NDUFB8 NDUFB9 NDUFC1 NDUFC2 NDUFS1 NDUFS2 NDUFS3 NDUFS4 NDUFS5 NDUFS6 NDUFS7 NDUFS8 NDUFV1 NDUFV2 NDUFV3 PPA1 PPA2 SDHA SDHB SDHC SDHD TCIRG1 UQCR10 UQCR11 UQCRB UQCRC1 UQCRC2 UQCRFS1 UQCRH UQCRHL UQCRQ
Column: Table_4.XLSX-geneset-Supplementary_Data_4_Expression_of_genes_involved_in_oxidative_phosphorylation_in_canine_OxPhos_versus_non-OxPhos_subgroups
Caption: and four were of lower transcript abundance in canine cluster 2 vs. cluster 1 (**Supplementary Data 4**)  Click here for additional data file

Genes (80): ATP12A ATP4A ATP4B ATP6AP1 ATP6V0A1 ATP6V0A2 ATP6V0A4 ATP6V0B ATP6V0C ATP6V0D1 ATP6V0D2 ATP6V0E1 ATP6V0E2 ATP6V1A ATP6V1B1 ATP6V1B2 ATP6V1C1 ATP6V1C2 ATP6V1D ATP6V1E1 ATP6V1E2 ATP6V1F ATP6V1G1 ATP6V1G3 ATP6V1H COX10 COX11 COX15 COX17 COX4I1 COX4I2 COX5A COX5B COX6A2 COX7A1 COX7A2 COX7A2L COX7C COX8A COXFA4L2 CYC1 LHPP MT-ATP8 MT-CO2 MT-ND1 MT-ND3 MT-ND4 MT-ND6 NDUFA10 NDUFA2 NDUFA6 NDUFA8 NDUFB10 NDUFB2 NDUFB3 NDUFB4 NDUFB6 NDUFB7 NDUFB9 NDUFC1 NDUFS1 NDUFS2 NDUFS3 NDUFS4 NDUFS5 NDUFS6 NDUFS7 NDUFV1 NDUFV2 NDUFV3 PPA1 PPA2 SDHA SDHB SDHC TCIRG1 UQCRC1 UQCRC2 UQCRFS1 UQCRQ
Column: Table_4.XLSX-geneset-Unnamed_1
Caption: and four were of lower transcript abundance in canine cluster 2 vs. cluster 1 (**Supplementary Data 4**)  Click here for additional data file

Genes (146): ABCA2 ACAD11 ADORA3 AIFM1 AJAP1 ALDH1B1 ALKBH3 ALOX5 AMPD3 ANP32B ARHGAP4 ARMCX3 ASNS ATG4A ATG4B ATP13A2 ATP6AP1 ATP6AP2 ATP6V0A4 ATP6V0D1 BCAP31 BEX3 BNIPL BRD2 CABP5 CALR CAPN2 CASP7 CDA CLUH COA3 CPM CRK CSF1 CTBP1 DECR1 DECR2 DNAJC8 ECI2 EDNRB EEF2 EIF5A ENO2 FADS2 FAM171B FASTKD2 FBLN1 FFAR2 FLNA FUNDC1 FUNDC2 GAPDH GCAT GMFG GNMT GRK2 GSK3B GSTM4 GZMK HBB HCCS HMGA1 HOXD8 LAPTM4B LIMK1 LMNA LONP1 LPAR3 LTF MAT2B MDN1 MRPL28 MRPS2 MT-ATP6 MT-ATP8 MT-CO1 MT-CO2 MT-CO3 MT-CYB MT-ND1 MT-ND2 MT-ND3 MT-ND4 MT-ND4L MT-ND5 MT-ND6 NDOR1 NDUFV3 NF2 NFATC2 NLRC3 NMT1 NUDT7 PCTP PER1 PFAS PGP PIN1 PNKD PNPLA6 PPM1F PSENEN PSMD10 PTGES2 RACK1 RARA RNF44 RPL11 RPL12 RPL13A RPL19 RPL3 RPL32 RPL5 RPS10 RPS12 RPS17 RPS3 RPS7 RPS8 S100A12 S100A8 S100P SERPINA1 SF1 SFXN3 SLC40A1 SULT1E1 TCF4 TERT TGFBI TGM2 THEM5 TPT1 TRABD TRMT11 TSPAN2 TXNDC9 UCHL1 UNC119B USP36 VIM VMP1 VOPP1 ZNF555 ZNF580
Column: Table_3.XLSX-Sheet_1-Unnamed_1
Caption: abundance and 96 were of higher transcript abundance in cluster 2 vs. cluster 1 (**Supplementary Data 3**)  Click here for additional data file

Genes (16): AP3M2 ATG4A ATP6AP1 ATP6V0D1 DERL2 FADS2 GSTM4 HMGA1 MAT2B MYO9B NFATC2 NMT1 PGP PLEKHA8 TOR1A TRABD
Column: Table_5.DOCX-0-Gene_Symbol
Caption: paucity of consensus genes, numbering only 16, suggested limited overlap between the two lists (**Supplementary Data 5**)  Click here for additional data file

Paper: PMC7069556
